Paper: PMC6086824
Source: Rummagene, which extracts columns of genes from supplementary tables. Genes are given as human symbols even where the study used another organism, and not in the table's order.

Column: 41598_2018_30446_MOESM3_ESM.xlsx-Supplementary_Table_S2-Supplementary_Table_S2_Upstream_analysis_in_HUVECs_treated_with_exosomes_released_from_PK-45H_cells
Caption: ‘Activated (z-score > 2.000)’ and 26 ‘Inhibited (z-score < −2.000)’ were detected (Supplementary Table **S2**)  Supplementary Table S2
Genes (187): TYR, HSP90AA1, ADRA1B, PIP5K1A, EDN1, GCG, SAMHD1, ROCK2, TIRAP, MIF, NOG, IL7, VDR, IL4R, HMOX1, SUMO2, MAP3K14, ANXA7, IL17A, VEGFA, ADCYAP1, TAB1, AGT, IL33, ATF4, EHMT2, CEBPD, CYLD, TAC1, TLR9, HRAS, N4BP2L2, CCL2, IL6, HSPA5, MAP2K3, MYF6, ROBO1, ZFP91, NEUROD1, SMAD7, CALCA, MEF2C, DLX2, NR5A1, TFCP2L1, MITF, POU5F1, TRIM67, PTGS2, FCER1G, TRAF6, NXF1, NR0B2, IL6R, PAF1, IL12RB1, MID2, MYD88, IL2, TNF, TRIM66, NANOG, STAT6, HLA-G, AIRE, SP3, TRIM5, UBE2I, TLR7, IRAK1, FOSL2, TP53, DDIT4, IKBKB, FGF7, PLAG1, TRIM36, KRT14, VHL, NOD2, ORMDL3, IL1RN, MAP2K1, EHF, BRCA1, TICAM1, DUSP2, IL1A, UCN, MYOG, HBB, MYOCD, STAT2, PGR, MAP2K4, IL22, RAD21, CIITA, MAPK3, GFI1, NTS, HERC5, ZBTB16, ATF2, UBP1, NRXN1, IKBKE, IL10, PLAGL1, TLR8, MAP3K8, ESRRB, ADORA2A, NRG1, JUN, IL21, KITLG, HOXB9, SOX2, TLR3, MAVS, IFNA2, SUMO1, REST, PAX5, GATA6, NR1H4, TLR4, BDNF, AQP5, CYP27A1, IKBKG, MAP2K6, MDM2, TNFRSF1A, PTHLH, MAPK9, SYK, CNTF, OSM, UPF2, IFNG, CTCF, TBK1, TRIM58, IL7R, DUOX1, CRP, TRIM50, IL1B, TYROBP, CDKN2A, IL17RA, CRH, EPAS1, MAP2K7, NCOA1, CNOT7, BATF3, TRIM25, SOX9, ITGA1, ARF6, MAP3K7, IFNL1, ELANE, GATA4, RXRA, LIN28B, SREBF1, IRF9, CEBPA, CD38, TNFAIP3, TNFRSF1B, CBX7, TRIM9, STAT3, NR5A2, KLRD1, CREBBP, TNFRSF9, TBX5, CEBPB, HAND2, CNR2
